Paper: PMC13560025
Gene lists read by software from the paper's tables and supplementary files (Rummagene). Names were converted to human gene symbols, whatever the organism studied; row order is not kept.

Column: mmc1.xlsx-food_composition-RECIPE; mmc1.xlsx-Predictions-Model_Predictions_for_All_Recipes
Genes (55): PRPF6 CNGA1 TOPORS PDE6G ARL6 RDH12 NR2E3 RP2 ABCA4 PCARE NRL RHO GUCA1B CNGB1 FSCN2 IMPG2 SEMA4A IMPDH1 PDCD2 RP1 RPGR KIZ TULP1 PROM1 PRPF4 PRPF31 PRPF8 SNRNP200 IDH3B CLCC1 RGR CRB1 CDHR1 PRCD OFD1 RPE65 SAG USH2A CA4 MERTK PRPF3 TTC8 RP9 CERKL PDE6B DHDDS CLRN1 PDE6A FAM161A CFAP418 DCUN1D1 MAK EYS NEK2 BEST1
